Paper: PMC9300927
Source: Rummagene, which extracts columns of genes from supplementary tables. Genes are given as human symbols even where the study used another organism, and not in the table's order.

Column: fgene-13-917454.nxml--Gene; DataSheet1.xlsx-Table_S5-Table_S5-Detailed_information_on_hub_genes; DataSheet1.xlsx-Table_S5-Unnamed_16
Caption: upregulated (BCL2L11and PIK3R1) and five were downregulated (STAT3, SOCS3, L6R, RUNX3, OSMR, and BCL2L11) (**Table 2**)  Hub genes identified from the PPI network analysisBCL2L11PIK3R1SOCS3OSMRSTAT3RUNX3IL6R
Genes (7): BCL2L11, IL6R, OSMR, PIK3R1, RUNX3, SOCS3, STAT3

Column: DataSheet1.xlsx-Table_S1-Table_S1-_Significant_differentially_expressed_mRNAs
Caption: Click here for additional data file
Genes (408): ABCG2, ABHD18, ACADL, ACE2, ACOT4, ADAMTS6, ADAMTSL1, ADHFE1, AFMID, AGTR2, AJUBA, AMH, AMHR2, AMPH, ANKRD18A, ANKRD33B, ANKRD6, ANOS1, APBB3, APOE, AQP10, ARHGAP24, ARK2C, ARL11, ARMCX4, ARSL, ASB18, ASPN, ASTN1, ATP6V1G2, B4GALNT3, BACH2, BAIAP2L2, BCL2L11, BEND5, BEST3, BEX1, BEX2, BMF, BMP5, BUB1, C14orf180, C1QTNF4, C5orf46, CA14, CA4, CACNA2D2, CACNG4, CAMK1G, CAPN14, CCDC102B, CCDC121, CCDC146, CCDC28B, CCL17, CD1C, CD1E, CDCA7, CDCA7L, CDH8, CENPA, CENPU, CENPV, CEP83, CFAP251, CHODL, CILK1, CILP2, CIROZ, CLEC9A, CLIC6, CLMB, COL11A2, COL1A1, COL21A1, COL26A1, COL2A1, COL6A6, COL9A1, COL9A2, COLEC11, CPZ, CRACD, CRHBP, CRIP3, CRISPLD1, CRMP1, CTHRC1, CX3CR1, CXCR4, CXXC4, DBP, DDX60, DERL3, DIPK1C, DLGAP1, DMKN, DNAAF11, DNAAF3, DNAH11, DNAJC22, DNASE1L2, DOK5, DOK6, DPY19L2, DPYSL4, DRC11, DRC3, DYRK1B, EDNRA, EFCC1, EFNB3, EGR1, EMILIN3, EML5, ENOSF1, EPCAM, EPHA7, EPHX2, EPN3, ERICH5, ESM1, ESRRB, EVC, EVL, EXTL1, F3, FAM117B, FAM124A, FAM133A, FAM180A, FAM216B, FAXDC2, FBLN7, FBN2, FBXL2, FBXO16, FCER1A, FGF13, FGF18, FHAD1, FLRT2, FLRT3, FNBP4, FNDC1, FRAS1, FREM2, FRMPD4, FRZB, FSD2, FZD1, FZD2, GAB3, GABRB1, GABRP, GADD45G, GADL1, GDF6, GDNF, GFAP, GJA1, GLIS1, GLP1R, GPNMB, GPR61, GPR83, GPRASP1, GPRASP3, GPRIN3, GPX7, GRIA1, GRID1, GRM1, GRTP1, GSDMC, GYS2, H2AC25, H3-3A, HAPLN1, HBA1, HESX1, HHAT, HHIP, HLF, HMGCS2, HMGN2, HR, HRK, HTR2B, IFIT1, IGF2BP1, IGFBP3, IHO1, IL17RD, JUN, KALRN, KAZALD1, KBTBD7, KCNA4, KCNE1, KCNJ2, KIF1A, KIF25, KIF26B, KLHDC3, KLHL4, KRABD4, L3MBTL4, LAMP5, LARP4B, LCN12, LEAP2, LEF1, LEFTY2, LIG1, LOXHD1, LRRC10, LRRC14B, LRRC17, LRRC39, LRRC55, LRRN1, LUZP2, MAG, MARCHF11, MBP, MCM2, MDK, MICAL2, MKX, MNS1, MROH7, MSI1, MST1, MTSS1, MYL4, MYL7, NAALAD2, NAP1L3, NCMAP, NLGN1, NMUR1, NOTUM, NOXA1, NPNT, NREP, NRK, NUP210, NUP62CL, OGDHL, OIT3, P3H2, PAFAH2, PAQR6, PARM1, PCARE, PDE6A, PDE6B, PDE7B, PER3, PGR, PHC1, PIEZO2, PIK3IP1, PIK3R1, PIP5K1B, PKD1L2, PLCB4, PLD4, PLEKHG4B, PNMA8A, POLR2J3, POPDC1, POPDC3, PPP1R1B, PRDM1, PRICKLE1, PROM1, PRSS35, PTGER3, PTK7, PTPRR, PWWP3B, PYROXD2, RAB26, RADX, RASL11B, RBMX, RCOR2, RFX8, RGS1, RGS4, RIPOR2, RNF207, RNF227, ROBO2, ROPN1B, RORC, RPL39L, RPS27, RUNX2, S100A14, SAMD13, SCN2B, SCT, SDR9C7, SEC14L5, SEMA6D, SERPINI1, SEZ6L2, SFRP1, SGIP1, SGSM1, SH3GL2, SINHCAF, SKA2, SKP2, SLC16A12, SLC24A3, SLC25A30, SLC26A4, SLC26A9, SLC27A6, SLC2A12, SLC35F1, SLC47A1, SLC60A1, SLC6A12, SLC6A13, SMARCD3, SMCO1, SMIM10L2B, SMIM43, SMIM5, SMO, SMPD3, SOCS2, SORCS1, SOSTDC1, SOX15, SOX30, SOX4, SPAG8, SPEF2, SPX, SRRM4, ST8SIA5, STARD4, SUGCT, SULT1C4, SV2C, SYT9, SYTL5, TAC1, TCEAL7, TESC, TET1, TFAP4, THNSL2, THOC3, THY1, TIGD2, TKTL1, TM7SF2, TMEM130, TMEM163, TMEM178A, TMEM200C, TMEM45B, TMEM71, TMEM74, TMEM98, TMSB15B, TNNI1, TNNT3, TRMT13, TSPAN5, TSPOAP1, TSTD1, TTC32, TXNDC16, UBE2U, UPF3A, USH1C, UTS2, UTS2R, VTCN1, VWC2, WDR62, WDR76, WNT9A, ZBED8, ZC4H2, ZFP14, ZKSCAN3, ZMAT4, ZNF233, ZNF33B, ZNF385B, ZNF491, ZNF577, ZNF596, ZNF610, ZNF667, ZNF711, ZNF713, ZNF814, ZNF843

Column: DataSheet1.xlsx-Table_S1-Unnamed_4
Caption: Click here for additional data file
Genes (769): ABCA7, ABCC3, ABCD2, ABCG4, ABHD2, ABI3BP, ACKR1, ACTG2, ACTN1, ACVRL1, ADA, ADAMTS4, ADAMTS5, ADAMTS9, ADAMTSL4, ADCY3, ADCYAP1, ADGRB2, ADGRD1, ADGRE2, ADGRG2, ADGRG3, ADH1B, ADRA2A, ADRA2C, AEN, AHNAK2, AKAP3, AKR1C1, ALAD, ALDH1A3, ALDH1L1, ALOX15B, ALOX5, ALOX5AP, AMOTL1, ANGPTL4, ANGPTL5, ANKRD2, AOX1, APBB1IP, APLP1, APOB, APOBR, APOD, AQP3, AQP4, AQP5, ARFGEF3, ARHGAP30, ARHGAP4, ARHGAP9, ARPC1B, ASGR2, ASNS, ASRGL1, ASS1, ATG9B, ATP1B3, ATP6V0E2, AURKB, AVEN, AZGP1, B3GNT7, B4GALT6, BATF, BATF2, BCL3, BDKRB2, BDNF, BEX5, BHMT2, BIRC3, BLM, BMAL1, BTK, C11orf52, C11orf96, C16orf54, C16orf89, C1QA, C1QC, C1QL1, C1QTNF1, C1R, C1RL, C1S, C1orf105, C1orf116, C2, C2CD4C, C3, C3orf52, C6, CABP1, CACNA1E, CACNA1H, CACNA2D3, CADM3, CAMP, CAMSAP3, CBARP, CBR1, CBS, CCDC80, CCDC85C, CCL13, CCL19, CCM2, CCN5, CCR1, CD101, CD14, CD151, CD163, CD163L1, CD209, CD248, CD300C, CD300E, CD37, CD38, CD84, CDA, CDC42EP2, CDH19, CDH22, CDHR3, CDKN2B, CDKN2D, CDO1, CDR2L, CES2, CFB, CFD, CFI, CHDH, CHGB, CHI3L1, CHI3L2, CHL1, CHPF, CHRDL2, CHRNA1, CHST7, CHST9, CILP, CLCF1, CLCN3, CLEC12A, CLEC4G, CLIC5, CLSTN2, CNDP2, CNIH4, CNN1, COL28A1, COL4A3, COLQ, COTL1, CP, CPAMD8, CPLX3, CPM, CPNE5, CR1, CRACR2A, CREB3L1, CRLF1, CRTAC1, CSDC2, CSF3R, CSTA, CTSB, CTSC, CTSG, CXCL14, CYP19A1, CYP1B1, CYP2S1, CYP4B1, DACT2, DBNDD1, DCLK1, DENND2D, DES, DGKG, DHH, DIPK1A, DIRAS1, DIRAS3, DKK3, DMTN, DNAI3, DNAJC12, DNER, DOCK2, DOK3, DPH3, DRAM1, DSG1, DUSP29, DVL1, DYNC1I1, E2F2, E2F3, ECE2, ECM1, EFEMP1, EHD1, ELANE, ELAPOR1, ELF3, ELF4, ELL2, EMB, EPHA2, EPS8L2, ERICH2, ESPL1, ETNK2, ETNPPL, EYA2, EYA4, F13A1, F5, FADS3, FAIM2, FAM107A, FAM131C, FAM163A, FAM167B, FAM222A, FAM43B, FAM78B, FBN1, FBP1, FBP2, FBXO2, FBXO41, FCER1G, FCER2, FCGR2A, FCGR3A, FCN1, FCN3, FERMT3, FES, FGFBP2, FGFR4, FGR, FHL1, FHL3, FHL5, FIBCD1, FLG, FLNC, FOLR1, FOLR2, FPR1, FPR2, FRMPD1, FURIN, FXYD3, FYB2, FZD7, G6PD, GABBR2, GABRB3, GAL3ST3, GALNT15, GALNT6, GAS1, GAS7, GCSAM, GDA, GFOD1, GFPT2, GGT5, GLB1L2, GNAL, GNAO1, GOLGA7B, GP6, GPA33, GPATCH4, GPC1, GPC4, GPD1, GPR12, GPR137B, GPR153, GPR20, GPR4, GPRC5A, GPT, GPX3, GRAP2, GRB14, GREB1L, GRIK2, GRIK5, GRIN2A, GSDMA, GSDME, GSG1L, H4C8, HAS1, HAS2, HAVCR2, HCK, HDC, HES6, HJV, HK3, HMOX1, HOMER2, HOXB4, HOXB6, HPSE, HS3ST2, HS3ST3A1, HS6ST1, HSD11B1, HSPB6, HSPB7, ICAM3, IER5L, IFITM2, IFITM3, IGFBP4, IGSF1, IGSF6, IL10RA, IL15RA, IL17RB, IL1R1, IL1RN, IL20RA, IL4R, IL6R, IMPDH1, INHBB, INKA2, INSC, INSRR, INSYN1, IRAK1, IRF5, ITGA11, ITGA3, ITGA7, ITGAM, ITGB2, ITGBL1, ITPK1, JAK3, KCNA7, KCNH4, KCNIP2, KCNIP3, KCNJ12, KCNK1, KCNK13, KCNK15, KCNK3, KCTD9, KIAA2013, KIF19, KIF5C, KLF16, KLHL31, KPNA2, KYNU, LAD1, LARP6, LCN10, LCN15, LCP1, LDHA, LDLR, LGALS9, LGI2, LGR6, LILRA5, LILRB2, LILRB3, LILRB5, LIMK1, LIPC, LIPE, LITAF, LMAN1L, LMCD1, LMNA, LMO3, LMTK1, LOXL4, LRFN3, LRP1, LRRC25, LRRC4, LRRC66, LRRC73, LRRN3, LRRN4CL, LTF, LYPD5, LYVE1, MAN1A1, MAP1A, MAP2K3, MAP3K10, MAPK12, MAPK4, MAPRE3, MARCO, MBD3, MCEMP1, ME1, MEDAG, MEGF9, MELTF, MFAP3L, MFAP5, MGST1, MICALL2, MID1IP1, MIDN, MLEC, MLXIPL, MOB3B, MOCOS, MOG, MPO, MRGPRF, MS4A6A, MT1A, MT1X, MT2A, MUC1, MVP, MYBL2, MYCBP, MYDGF, MYO1F, MYO1G, MYO7A, MYORG, MYOT, MYPN, NACC1, NACC2, NALCN, NALF2, NAMPT, NANOS1, NAP1L2, NCAM2, NCKAP1L, NEB, NEK11, NEK6, NFE2, NFKBIZ, NFXL1, NGFR, NHERF1, NLN, NOVA1, NOX4, NPL, NPM2, NPTX2, NQO1, NR4A3, NTN1, NTRK1, NXF3, OAF, OLFM1, OPN4, OSCAR, OSGIN1, OSMR, OSR2, P2RX5, P2RX6, P2RY2, P4HA2, PABIR3, PACSIN1, PADI2, PANX1, PAPLN, PAQR4, PARP15, PCDHB15, PCDHB4, PCDHB7, PCDHB8, PCK2, PCOLCE2, PDCD1, PDE11A, PDE2A, PDE4A, PDGFRA, PDLIM3, PERM1, PGBD5, PHYHIP, PKMYT1, PLA2G2A, PLA2R1, PLAAT5, PLAC9, PLAU, PLBD2, PLEK, PLEKHB1, PLIN1, PLIN3, PLIN4, PLTP, PLVAP, PLXNB3, POR, PPIL1, PPL, PPP1R14B, PPP1R3F, PPP2R2C, PRIMA1, PRKCD, PRR7, PRSS36, PSD4, PSTPIP1, PTAFR, PTGER2, PTGES, PTGFR, PTGFRN, PTGIR, PTGIS, PTGS1, PTP4A2, PTX3, PWWP2B, PYCARD, QSOX1, RAB15, RAB6B, RAC2, RANBP6, RAP1GAP, RAPGEF4, RARRES1, RASD2, RASGEF1A, RASL11A, RASSF2, RDH10, RELB, RELT, REPS2, RETN, RETSAT, RGMA, RGS14, RGS19, RHAG, RHBDF2, RHBDL3, RHOG, RHPN2, RIIAD1, RNASE2, RNF122, RNF157, RORB, RRM2, RTN4RL1, RUNDC1, RUNX3, S100A10, S100A11, S100A12, S100A3, S100A4, S100A8, S100A9, S1PR3, SACK1G, SAMHD1, SCARA5, SCN3A, SCUBE3, SECTM1, SELE, SELPLG, SEMA3F, SEMA6B, SERINC2, SERPINA1, SERPINA3, SERPINA5, SERPINB8, SERPING1, SFTPD, SH2B2, SH2D2A, SH3BGRL3, SHISA4, SIGLEC1, SIGLEC7, SIGLEC9, SIRPA, SIRPB2, SKAP2, SLA, SLAMF1, SLC11A1, SLC19A3, SLC1A3, SLC1A5, SLC22A15, SLC25A25, SLC2A13, SLC2A6, SLC2A9, SLC35C1, SLC35E4, SLC36A4, SLC37A1, SLC38A12, SLC39A11, SLC44A3, SLC45A3, SLC52A2, SLC6A9, SLC7A1, SLC7A11, SLC7A2, SLC7A5, SLC7A7, SLC7A8, SLCO2A1, SLCO4A1, SLCO5A1, SMTNL2, SNCG, SNN, SNPH, SOCS3, SOX18, SPATA2L, SPC24, SPHK1, SPI1, SPINT1, SPNS2, SPON2, SPP1, SRGN, SRPX2, SRRM3, SSC4D, ST14, STAB1, STAT3, STBD1, STEAP3, STEAP4, STIMATE, STK40, STOML1, STXBP2, SUSD1, SUSD2, SUSD4, SVOP, SYNC, SYNE3, SYNPO2, SYT13, SYTL4, TCN2, TEAD4, TENT5B, TGFBR3, TGM2, THEMIS2, THRSP, TIGAR, TIMP1, TIMP4, TIPE3, TLCD2, TMEM132B, TMEM150B, TMEM182, TMEM255A, TMEM52, TMEM63C, TMT1B, TNFRSF10A, TNFRSF11B, TNFRSF12A, TNFRSF1A, TNFRSF1B, TNFRSF8, TNFSF14, TOGARAM2, TOX2, TPO, TPSAB1, TPSB2, TRABD2A, TRARG1, TREM1, TRHDE, TRIM14, TRIM47, TRPC4, TSPAN18, TSPEAR, TST, TTC39A, TUBA1C, TUBA3E, TUBA4A, TUBB2A, TUBB4A, TXNRD1, TYROBP, UBXN10, UGCG, ULK4, VAMP8, VASP, VAT1L, VAX2, VEGFD, VGLL3, VIT, VLDLR, VNN2, VSIG4, VSTM2L, VTN, VWA1, VWA5A, VWA5B1, WAS, WASF1, WFS1, WIPF3, WWC1, XIRP1, XPNPEP2, ZBTB42, ZBTB7B, ZFHX2, ZFYVE28, ZMPSTE24, ZNF385A, ZNF703
